Paper: PMC7503200
Gene lists read by software from the paper's tables and supplementary files (Rummagene). Names were converted to human gene symbols, whatever the organism studied; row order is not kept.

Column: NIHMS1585244-supplement-2.xlsx-Table_S4_DEG_MitoCarta_Genes-Ensembl_ID
Caption: with age-matched non-demented controls (NDCs), and 57% of those genes were downregulated (Figure 1A; **Table S1**)
Genes (131): AADAT, ABCD1, ACADSB, ACADVL, ACSL4, AGK, AIFM3, AK4, ALDH5A1, AMACR, ARMC10, ATAD1, ATP5F1A, ATP5IF1, ATP5PB, AUH, BCL2, BCL2L1, BDH1, BOLA3, C8orf82, CHCHD2, CHCHD6, CHCHD7, CHDH, CISD1, COA1, COA7, COX10, COX15, COX18, CPT1B, CROT, DBI, DLAT, DMPK, DNAJC19, DNM1L, DUT, EFHD1, GDAP1, GHITM, GK, GLOD4, GSR, GTPBP10, HIGD1A, HIGD2A, IMMP2L, IMMT, ISCU, LETMD1, LRPPRC, LYRM1, LYRM9, MDH1, MDH2, ME3, MOCS1, MPC2, MPST, MRPL15, MRPL3, MRPS22, MRPS25, MRPS27, MRPS30, MRPS35, MRPS9, MRS2, MSRB3, MTPAP, MTRF1L, NDUFA10, NDUFA5, NDUFB5, NDUFS1, NIPSNAP1, NIPSNAP3B, NIT1, NME4, NNT, NT5DC2, OAT, OCIAD1, OPA1, OXCT1, OXNAD1, OXR1, PCCB, PDF, PDHX, PDP1, PNPO, PTCD2, QDPR, RARS1, RFK, SCCPDH, SDHAF1, SDHB, SIRT5, SLC25A11, SLC25A18, SLC25A26, SLC25A3, SLC25A32, SLC25A39, SLC25A40, SLC25A46, SLC25A48, SLC30A9, SUCLA2, TAMM41, TDRKH, TIMM10B, TIMM8A, TMLHE, TOMM20, TOMM40, TOMM70, TRAP1, TRMT11, TSFM, TSPO, TTC19, UNG, UQCC1, UQCRC2, WDR81, YME1L1

Column: NIHMS1585244-supplement-2.xlsx-Table_S4_DEG_MitoCarta_Genes-Symbol
Caption: with age-matched non-demented controls (NDCs), and 57% of those genes were downregulated (Figure 1A; **Table S1**)
Genes (133): AADAT, ABCD1, ACADSB, ACADVL, ACSL4, AGK, AIFM3, AK4, ALDH5A1, AMACR, ARMC10, ATAD1, ATP5F1A, ATP5IF1, ATP5PB, AUH, BCL2, BCL2L1, BDH1, BOLA3, C8orf82, CHCHD2, CHCHD6, CHCHD7, CHDH, CISD1, COA1, COA7, COX10, COX15, COX18, CPT1B, CROT, DBI, DLAT, DMPK, DNAJC19, DNM1L, DUT, EFHD1, GDAP1, GHITM, GK, GLOD4, GSR, GTPBP10, HIGD1A, HIGD2A, IMMP2L, IMMT, ISCU, LETMD1, LRPPRC, LYRM1, LYRM9, MDH1, MDH2, ME3, MOCS1, MPC2, MPST, MRPL15, MRPL3, MRPS22, MRPS25, MRPS27, MRPS30, MRPS35, MRPS9, MRS2, MSRB3, MT-ND5, MTPAP, MTRF1L, NDUFA10, NDUFA5, NDUFA7, NDUFB5, NDUFS1, NIPSNAP1, NIPSNAP3B, NIT1, NME4, NNT, NT5DC2, OAT, OCIAD1, OPA1, OXCT1, OXNAD1, OXR1, PCCB, PDF, PDHX, PDP1, PNPO, PTCD2, QDPR, RARS1, RFK, SCCPDH, SDHAF1, SDHB, SIRT5, SLC25A11, SLC25A18, SLC25A26, SLC25A3, SLC25A32, SLC25A39, SLC25A40, SLC25A46, SLC25A48, SLC30A9, SUCLA2, TAMM41, TDRKH, TIMM10B, TIMM8A, TMLHE, TOMM20, TOMM40, TOMM70, TRAP1, TRMT11, TSFM, TSPO, TTC19, UNG, UQCC1, UQCRC2, WDR81, YME1L1

Column: NIHMS1585244-supplement-2.xlsx-Table_S6_Cluster_Members-Symbol
Caption: with age-matched non-demented controls (NDCs), and 57% of those genes were downregulated (Figure 1A; **Table S1**)
Genes (1373): AASDHPPT, ABCA2, ABCB10, ABCD1, ABCE1, ABI2, ABL1, ABRACL, ACADSB, ACADVL, ACIN1, ACP1, ACSL3, ACSL4, ACTG1, ACTR10, ACTR2, ACTR3B, ACTR6, ADAM22, ADAM23, ADAMTS2, ADCY1, ADCYAP1, ADGRB3, ADGRG1, ADIPOR2, ADSS2, AGFG2, AGK, AIP, AKAP11, AKAP6, AKIRIN2, AKT1, AKT3, ALDH1A3, ALG13, AMACR, ANAPC1, ANKMY2, ANKRD13C, ANKRD29, ANKRD46, ANLN, ANP32B, ANXA7, AP1M1, AP1S2, AP2A2, AP3M2, AP4B1, AP4S1, APBB3, APOD, ARAP1, ARF3, ARF5, ARHGAP17, ARHGAP32, ARHGAP5, ARHGEF10L, ARHGEF37, ARHGEF40, ARHGEF9, ARL1, ARL4D, ARMC10, ARMCX5, ARPP19, ARPP21, ARRDC2, ARSL, ASAH1, ASCL1, ASMTL, ASNS, ASTN1, ATAD1, ATL1, ATN1, ATP2A2, ATP2B2, ATP2B3, ATP5F1A, ATP5IF1, ATP5PB, ATP6AP1, ATP6AP2, ATP6V1A, ATP6V1B2, ATP6V1C1, ATP6V1D, ATP6V1E1, ATP6V1G1, ATP6V1G2, ATXN10, AUH, AUP1, AVL9, AXIN1, B3GALNT1, B4GALT6, B9D1, BAZ1B, BBOF1, BBS4, BBS7, BCAM, BCAS1, BCAS2, BCL2, BCL2L1, BCL7C, BEX1, BEX3, BEX4, BLZF1, BMAL2, BMP1, BMPR2, BOLA3, BPGM, BRAF, BRAP, BRCC3, BRD3, BRD7, BRI3, BRPF1, BRWD1, BTAF1, BTBD10, BTBD7, BTF3L4, BTG1, BZW2, C1D, C2CD5, CACFD1, CACNA2D1, CACNB2, CALD1, CALM3, CAMK2D, CAMK4, CAMKK2, CAP2, CAPN15, CAPRIN2, CARHSP1, CARS2, CASC3, CASKIN2, CASP6, CASP8AP2, CBS, CBX5, CCDC136, CCDC14, CCKBR, CCNC, CCNT2, CCP110, CCPG1, CCT6A, CD151, CD200, CD22, CD47, CD63, CDC123, CDC23, CDC37L1, CDC42, CDC42EP1, CDC42EP2, CDC7, CDH13, CDH22, CDH8, CDK14, CDK19, CDK20, CDK2AP1, CDKN1C, CDKN2C, CDKN3, CDR2L, CENPB, CEP170, CEP43, CEP57, CEP68, CEP83, CERS1, CERS2, CFAP20, CFAP263, CHAF1B, CHCHD2, CHCHD7, CHD4, CHD7, CHML, CHMP1B, CHMP5, CHN1, CHP1, CIAPIN1, CIC, CISD1, CITED2, CIZ1, CKMT1B, CLASRP, CLIP2, CLIP3, CLMN, CLN3, CLN8, CLTC, CMAS, CMTM4, CNOT12, CNOT3, CNOT7, CNOT9, CNPY4, CNTNAP2, COA1, COA7, COBL, COL12A1, COL5A3, COL6A2, COPS4, COPS7A, COPS8, COQ10B, COX10, COX15, CPQ, CPT1B, CRACDL, CRH, CRMP1, CRTAP, CRTC3, CRYBG3, CSF1, CSK, CSRNP1, CSRP1, CSTF2, CTDNEP1, CTDSP1, CTDSP2, CTF1, CTNS, CUL2, CXCR4, CXXC1, CYB561A3, CYP26B1, CYRIA, CYTH1, DAAM2, DAB2IP, DAXX, DBI, DCAF16, DCAF6, DCLK1, DCUN1D4, DDAH2, DDIT4, DDOST, DDX39A, DEK, DENND2A, DENND2B, DGKB, DHCR7, DHRS7, DHX38, DIRAS2, DLAT, DLG3, DLGAP1, DMPK, DMXL2, DNAJA2, DNAJB14, DNAJC10, DNAJC16, DNAJC19, DNAJC21, DNAJC6, DNM1L, DNM2, DOC2A, DOCK1, DOCK3, DOCK4, DOCK5, DOCK6, DOK1, DOP1A, DPF2, DPH2, DPM1, DPP6, DRP2, DSTN, DTNA, DTYMK, DUSP4, DUT, DYNC1I1, DYNC1LI1, DYNC1LI2, DYNC2I2, DYNC2LI1, DYNLT3, E2F3, EAF1, EBAG9, EBNA1BP2, ECE1, EDEM1, EEF1D, EEF1E1, EFCAB7, EFHD1, EFNB3, EGR1, EGR3, EHBP1, EHD2, EHMT1, EIF2B1, EIF2B3, EIF2B4, EIF3B, EIF4A2, EIF4EBP1, ELOVL1, EMC1, EMP3, EMX2, ENAH, ENOPH1, ENPP5, ENTPD3, EPB41L3, EPHA5, EPS15, ERBB3, ERBIN, ERF, ERI2, ERLEC1, EVA1B, EXOC1, EXOC8, EXTL1, EYA2, EZR, FAM107A, FAM107B, FAM131A, FAM174A, FAM234B, FAM3C, FAM53B, FANCE, FARSA, FARSB, FBL, FBXL2, FBXL7, FBXO2, FBXO9, FBXW4, FCGRT, FCHSD2, FGF12, FGF13, FGFR2, FHIP1B, FIBP, FIGNL1, FKBP2, FKBP3, FKTN, FLII, FOXJ1, FOXJ3, FOXN3, FRMD4B, FURIN, FXYD1, FYCO1, FYN, FZD8, FZD9, G3BP2, GAB2, GABARAPL1, GABPB1, GABRA1, GABRA4, GABRB2, GABRD, GABRG2, GAD1, GAD2, GAS2L1, GAS7, GBF1, GDF11, GEMIN5, GFAP, GFM1, GFRA2, GGA1, GGCT, GGH, GHITM, GIGYF2, GIMAP5, GIT1, GJA1, GJC1, GJC2, GLCE, GLOD4, GLT8D2, GLTP, GMPR2, GNA12, GNB5, GNG12, GNG3, GNG7, GNL3, GOLGA8B, GOLT1B, GOPC, GOSR2, GOT1, GPCPD1, GPER1, GPLD1, GPM6A, GPR22, GPRASP1, GPRC5B, GPS2, GPSM1, GPX3, GRIA2, GRIA3, GRIA4, GRIK1, GRIK2, GSAP, GSDME, GSK3B, GSKIP, GSN, GSR, GSS, GSTA4, GTF2H3, GTF3C1, GTF3C5, GUCY1B1, GULP1, GYPC, HABP4, HACE1, HACL1, HAP1, HARBI1, HBP1, HDAC1, HDGF, HECTD2, HECW1, HERC1, HIF3A, HIGD1A, HIP1, HIP1R, HIPK2, HIVEP2, HLTF, HMBOX1, HMG20B, HMGCR, HMGCS1, HMGN2, HNRNPH2, HNRNPUL1, HOMER3, HOOK2, HPCAL4, HPRT1, HS1BP3, HSD17B14, HSP90AB1, HSPB2, HTR5A, HYI, HYOU1, IARS1, ICA1, ICAM5, ID4, IDS, IFT140, IFT38, IGSF3, IKBKB, ILK, IMMT, IMPDH1, INHBB, INPP4A, INPP5D, INPP5F, INPPL1, INSR, IP6K2, IPO5, IQGAP1, ISCA1, ISCU, ISYNA1, ITFG1, ITGA10, ITGA5, ITGB5, ITPK1, ITPKB, ITPR1, ITPRIP, ITSN1, JAZF1, JUND, JUP, KALRN, KANK2, KAT6A, KCNAB1, KCNF1, KCNIP4, KCNJ10, KCNJ16, KCNMA1, KCNN3, KCNQ3, KCTD13, KEAP1, KHDRBS1, KIAA0319, KIAA0753, KIAA0930, KIAA1217, KIF13B, KIF1C, KIF5B, KIFBP, KLF9, KLHL35, KLHL42, KLHL9, KMT2C, KRAS, KRCC1, KTN1, L3MBTL1, LAMA5, LAMB2, LARS1, LCAT, LDB2, LDLRAP1, LETMD1, LGALS8, LHPP, LIG4, LLGL2, LMBR1, LOXL1, LPAR1, LPIN1, LPP, LRATD2, LRCH4, LRP11, LRP4, LRP5, LRPPRC, LRRC1, LRRC32, LRRC57, LRRC8B, LSS, LTBP3, LTN1, LYPD1, LYRM1, LZTFL1, LZTS2, MACF1, MAD2L1, MAF1, MAFF, MAGEH1, MAK16, MAL2, MAN2B1, MAP2K3, MAP2K7, MAP3K11, MAP4K4, MAPK10, MAPK8, MAPK8IP1, MAPK9, MAPKAPK2, MARK1, MARK2, MASTL, MAX, MBD3, MBTPS2, MCM2, MCM7, MDH1, MDH2, MEAF6, MED10, MED11, MED12, MED14, MED29, MEPCE, MEST, METAP1, MEX3D, MGAT1, MICALL1, MID1IP1, MIER2, MIGA1, MITF, MKRN1, MOAP1, MOB3A, MOCS1, MORF4L2, MORN1, MPC2, MPST, MRPL15, MRPL3, MRPS22, MRPS23, MRPS27, MRPS30, MRPS35, MRPS9, MRS2, MRTFB, MSH2, MSI1, MSRB2, MSRB3, MSTO1, MSX1, MT1E, MT1F, MT2A, MTCL1, MTCL2, MTMR4, MTMR6, MTMR7, MTPAP, MTPN, MTR, MTSS2, MUC1, MVB12A, MVB12B, MXD4, MXI1, MYH10, MYO10, MYO18A, MYO5C, MYO9B, MYSM1, MZT1, N4BP1, NAGLU, NAP1L3, NAP1L5, NAPG, NARS1, NAV3, NBEA, NBEAL2, NCALD, NDE1, NDFIP1, NDFIP2, NDUFA10, NDUFA5, NDUFB5, NDUFS1, NECAP1, NECAP2, NEK7, NELFA, NELFCD, NELL1, NEUROD6, NF2, NFATC3, NFATC4, NFIA, NFIB, NFIC, NFKBIA, NFKBIB, NHP2, NIBAN2, NINJ1, NIPBL, NIPSNAP1, NIT1, NKX2-2, NLK, NME4, NMNAT2, NNT, NOA1, NOLC1, NOTCH4, NPFF, NPPA, NPRL3, NPTN, NR2E1, NRCAM, NREP, NRG1, NRIP1, NRIP3, NRSN2, NRXN3, NSF, NSG1, NSMF, NT5DC2, NTN4, NTNG1, NUDT21, NUP50, NUPR1, NXN, NXPH1, NYNRIN, OAT, OGA, OGFOD1, OLA1, OLFM1, OPA1, OPCML, OPN3, ORC3, ORC4, ORC5, OSBPL10, OSBPL2, OTUD3, OXCT1, OXR1, PA2G4, PACSIN1, PACSIN3, PAFAH1B1, PAFAH1B3, PAK1, PAK2, PAK4, PALM, PAM, PAQR3, PARD3, PARG, PARM1, PARP2, PAX6, PBXIP1, PCCB, PCDH8, PCIF1, PCMT1, PCOLCE, PCP4, PCSK1, PCSK2, PCYOX1L, PDCD6, PDF, PDGFRB, PDHX, PDP1, PENK, PEX1, PEX7, PFDN4, PFN2, PGAM1, PGF, PGPEP1, PGRMC1, PHF19, PHF2, PHF21A, PHF7, PHGDH, PHLDA2, PHLPP1, PIAS2, PIAS4, PIEZO2, PIK3R1, PIN1, PJA2, PKN1, PLAA, PLAGL1, PLCB3, PLCL2, PLEKHB2, PLEKHM1, PLEKHM2, PLEKHO1, PLIN3, PLK2, PLPP1, PLPP2, PLPP6, PLPPR4, PLRG1, PLTP, PLXNB1, PLXNB2, PLXNB3, PLXNC1, PMS1, PNMA1, PNMA2, PNMA3, PNPO, POGK, POLA1, POLD1, POLDIP3, POLR1E, POLR2F, POLR2H, POLR2K, POLR3B, POLR3C, POLR3K, POP4, POU3F2, POU3F3, PPARA, PPDPF, PPFIA2, PPFIBP2, PPIH, PPIP5K2, PPM1G, PPP1R13L, PPP1R14B, PPP1R16A, PPP1R1A, PPP1R2, PPP1R7, PPP2CA, PPP2R2B, PPP2R2C, PPP3CB, PPP3R1, PPP4R1, PPP4R2, PPT1, PPWD1, PRELP, PREP, PRICKLE1, PRKACB, PRKAR1A, PRKCE, PRKCG, PRKDC, PRKG1, PRKX, PRMT8, PRPF38B, PRPF4, PRPS1, PRPS2, PRR13, PRRT2, PRX, PSD4, PSMB2, PTBP1, PTBP3, PTCD3, PTH2R, PTMA, PTMS, PTP4A1, PTP4A2, PTPN21, PTPN3, PTPRN2, PTPRO, PXDC1, PXN, PYROXD1, QDPR, R3HDM1, RAB13, RAB18, RAB29, RAB2A, RAB3A, RAB3IL1, RAB6A, RAD51C, RAF1, RAMAC, RAMP1, RANBP1, RAP1GDS1, RAPGEF3, RARS1, RASA1, RASAL2, RASGRF1, RASSF2, RBFOX1, RBFOX2, RBM3, RBM38, RBM6, RBP4, RBPJ, RCAN2, REEP1, REEP4, REEP5, RELA, RELCH, RER1, RERE, RESF1, REXO4, RFK, RFX1, RGS4, RGS7, RHBDF1, RHOC, RHOD, RHOG, RHOQ, RHOU, RIMBP2, RIMS1, RIMS3, RINT1, RLIM, RMP64, RNF11, RNF130, RNF135, RNFT1, RNFT2, RNGTT, RNPEPL1, ROM1, RPA3, RPL15, RPL37, RPLP1, RPS6KC1, RRAGB, RRM1, RSL24D1, RTCA, RTN1, RXRA, RXRG, RYR2, S100A4, S100A6, SALL2, SAMD1, SAMD4A, SASH1, SATB2, SCAMP2, SCCPDH, SCG2, SCG5, SCN2B, SCOC, SCRIB, SDHB, SEC23A, SELENON, SERF2, SERTAD1, SERTAD3, SETD1A, SETD2, SEZ6L2, SFSWAP, SFTPC, SGF29, SGK1, SGPL1, SH3BGRL3, SH3BP4, SHANK2, SHISAL1, SIPA1, SIRT2, SKIC8, SKP1, SLC12A7, SLC20A1, SLC25A11, SLC25A3, SLC25A32, SLC25A36, SLC25A39, SLC25A40, SLC25A46, SLC30A3, SLC30A9, SLC38A2, SLC39A10, SLC39A11, SLC43A3, SLC44A1, SLC44A5, SLC4A1AP, SLC4A2, SLC52A3, SLC5A3, SLC6A12, SLC6A9, SLC7A6, SLCO3A1, SLCO4A1, SLITRK5, SLX4, SMARCA2, SMARCC1, SMARCD3, SMC1A, SMG5, SMG6, SMOX, SMS, SMTN, SNAP25, SNRNP35, SNRPA1, SNRPN, SNTA1, SNX10, SORBS3, SORCS3, SOX10, SOX12, SOX13, SOX2, SP1, SPCS1, SPCS3, SPECC1L, SPEF1, SPG21, SPIN1, SPON2, SPOUT1, SPRYD3, SRCAP, SRD5A1, SRP54, SRRM2, SRRT, SSNA1, ST6GALNAC5, STAG1, STAG2, STAMBPL1, STARD10, STAU2, STK38, STMN1, STS, STX10, STX4, STXBP1, STXBP5L, SUB1, SUCLA2, SUGP2, SUPT6H, SUPT7L, SUSD1, SUSD4, SWAP70, SYDE1, SYNC, SYNGR2, SYNJ1, SYNM, SYP, SYT13, SYT5, SYTL4, SZRD1, TAB3, TAC1, TADA3, TAF4, TAF9, TAF9B, TARBP1, TASP1, TATDN1, TAX1BP3, TBC1D1, TBC1D17, TBC1D2B, TBC1D9, TBL1X, TBX3, TBX6, TCERG1, TCF3, TCF7L1, TCTN3, TDP1, TDRKH, TEAD2, TECR, TEX261, TFCP2, TFDP2, TFEB, TGFB1, TGFB1I1, TGFB2, TGFB3, TGIF1, THOC6, THOC7, TIMELESS, TIMM10B, TIMM8A, TIPRL, TJAP1, TLN1, TLN2, TM2D1, TM2D2, TM2D3, TMC6, TMCC2, TMED1, TMEM120A, TMEM14A, TMEM14B, TMEM161B, TMEM184B, TMEM209, TMEM59L, TMPRSS5, TMSB4X, TNIP1, TNIP2, TNS2, TNS3, TOB2, TOMM20, TOMM40, TOMM70, TOX, TPD52, TPD52L1, TPRG1L, TRABD, TRAF5, TRAP1, TRAPPC11, TRAPPC13, TRAPPC6B, TRAPPC9, TRIM23, TRIM37, TRIM45, TRIM66, TRIM8, TRIP10, TRMT11, TRPC1, TSEN15, TSFM, TSNAX, TSPAN14, TSPAN7, TSPO, TSPYL1, TSPYL4, TSPYL5, TTC19, TTC31, TUBA1B, TUBB2A, TUBB3, TUBG1, TUSC3, TXNDC15, TXNDC9, TYK2, U2AF1, UBA5, UBE2D1, UBE2E3, UBE2L3, UBE2N, UBE2R2, UBE2T, UBE2V1, UBE2V2, UBE2W, UBLCP1, UBQLN1, UBQLN2, UBR3, UBTD2, UBXN7, UCHL5, UCK1, UGP2, UIMC1, UMAD1, UNG, UQCRC2, USF2, USO1, USP11, USP14, USP25, UTP18, UXT, VASH1, VASP, VAT1, VCAN, VDAC1, VDAC2, VEGFB, VEZF1, VGF, VMA22, VPS25, VPS35, VSNL1, VTA1, VWA7, WAPL, WASF1, WBP1L, WBP2, WDR12, WDR3, WDR36, WDR41, WDR47, WDR6, WDR75, WFS1, WIZ, WNT10B, WSCD1, WWC1, WWC3, WWOX, WWTR1, XKR8, XPO4, XPO7, XRCC5, YARS1, YEATS4, YES1, YKT6, YME1L1, YWHAZ, YY1, ZBED1, ZBED3, ZBTB20, ZBTB40, ZBTB44, ZBTB47, ZBTB7B, ZCCHC24, ZDHHC17, ZEB2, ZFAND1, ZFX, ZHX2, ZHX3, ZIC2, ZMYM6, ZMYND8, ZNF138, ZNF184, ZNF226, ZNF24, ZNF25, ZNF32, ZNF358, ZNF395, ZNF467, ZNF511, ZNF512, ZNF529, ZNF571, ZNF580, ZNF592, ZNF609, ZNF644, ZNF652, ZNF711, ZNF75D, ZNF768, ZNF787, ZSCAN18, ZSWIM8, ZWILCH

Column: NIHMS1585244-supplement-2.xlsx-Table_S6_Cluster_Members-Ensembl_ID
Caption: with age-matched non-demented controls (NDCs), and 57% of those genes were downregulated (Figure 1A; **Table S1**)
Genes (1383): AASDHPPT, ABCA2, ABCB10, ABCD1, ABCE1, ABI2, ABL1, ABRACL, ACADSB, ACADVL, ACIN1, ACP1, ACSL3, ACSL4, ACTG1, ACTMAP, ACTR10, ACTR2, ACTR3B, ACTR6, ADAM22, ADAM23, ADAMTS2, ADCY1, ADCYAP1, ADGRB3, ADGRG1, ADIPOR2, ADSS2, AGFG2, AGK, AIP, AIRIM, AKAP11, AKAP6, AKIRIN2, AKT1, AKT3, ALDH1A3, ALG13, AMACR, ANAPC1, ANKMY2, ANKRD13C, ANKRD29, ANKRD46, ANLN, ANP32B, ANXA7, AP1M1, AP1S2, AP2A2, AP3M2, AP4B1, AP4S1, APBB3, APOD, ARAP1, ARF3, ARF5, ARHGAP17, ARHGAP32, ARHGAP5, ARHGEF10L, ARHGEF37, ARHGEF40, ARHGEF9, ARL1, ARL4D, ARMC10, ARMCX5, ARPP19, ARPP21, ARRDC2, ARSL, ASAH1, ASCL1, ASMTL, ASNS, ASTN1, ATAD1, ATL1, ATN1, ATP2A2, ATP2B2, ATP2B3, ATP5F1A, ATP5IF1, ATP5MJ, ATP5PB, ATP6AP1, ATP6AP2, ATP6V1A, ATP6V1B2, ATP6V1C1, ATP6V1D, ATP6V1E1, ATP6V1G1, ATP6V1G2, ATXN10, AUH, AUP1, AVL9, AXIN1, B3GALNT1, B4GALT6, B9D1, BAZ1B, BBOF1, BBS4, BBS7, BCAM, BCAS1, BCAS2, BCL2, BCL2L1, BCL7C, BEX1, BEX3, BEX4, BLZF1, BMAL2, BMP1, BMPR2, BOLA3, BPGM, BRAF, BRAP, BRCC3, BRD3, BRD7, BRI3, BRPF1, BRWD1, BTAF1, BTBD10, BTBD7, BTF3L4, BTG1, BZW2, C10orf88, C1D, C2CD5, C5orf22, C8orf82, C9orf72, CACFD1, CACNA2D1, CACNB2, CALD1, CALM3, CAMK2D, CAMK4, CAMKK2, CAP2, CAPN15, CAPRIN2, CARHSP1, CARS2, CASC3, CASKIN2, CASP6, CASP8AP2, CBS, CBX5, CCDC136, CCDC14, CCKBR, CCNC, CCNT2, CCP110, CCPG1, CCT6A, CD151, CD200, CD22, CD47, CD63, CDC123, CDC23, CDC37L1, CDC42, CDC42EP1, CDC42EP2, CDC7, CDH13, CDH22, CDH8, CDK14, CDK19, CDK20, CDK2AP1, CDKN1C, CDKN2C, CDKN3, CDR2L, CENPB, CEP15, CEP170, CEP43, CEP57, CEP68, CEP83, CERS1, CERS2, CFAP20, CFAP263, CHAF1B, CHCHD2, CHCHD7, CHD4, CHD7, CHML, CHMP1B, CHMP5, CHN1, CHP1, CIAPIN1, CIC, CISD1, CITED2, CIZ1, CKMT1B, CLASRP, CLIP2, CLIP3, CLMN, CLN8, CLTC, CMAS, CMTM4, CNOT12, CNOT3, CNOT7, CNOT9, CNPY4, CNTNAP2, COA1, COA7, COBL, COL12A1, COL5A3, COL6A2, COPS4, COPS7A, COPS8, COQ10B, COX10, COX15, CPQ, CPT1B, CRACDL, CRH, CRMP1, CRTAP, CRTC3, CRYBG3, CSF1, CSK, CSRNP1, CSRP1, CSTF2, CTDNEP1, CTDSP1, CTDSP2, CTF1, CTNS, CUL2, CXCR4, CXXC1, CYB561A3, CYP26B1, CYRIA, CYTH1, DAAM2, DAB2IP, DAXX, DBI, DCAF16, DCAF6, DCLK1, DCUN1D4, DDAH2, DDIT4, DDOST, DDX39A, DEK, DENND2A, DENND2B, DGKB, DHCR7, DHRS7, DHX38, DIPK2B, DIRAS2, DLAT, DLG3, DLGAP1, DMPK, DMXL2, DNAJA2, DNAJB14, DNAJC10, DNAJC16, DNAJC19, DNAJC21, DNAJC6, DNM1L, DNM2, DOC2A, DOCK1, DOCK3, DOCK4, DOCK5, DOCK6, DOK1, DOP1A, DPF2, DPH2, DPM1, DPP6, DRP2, DSTN, DTNA, DTYMK, DUSP4, DUT, DYNC1I1, DYNC1LI1, DYNC1LI2, DYNC2I2, DYNC2LI1, DYNLT3, E2F3, EAF1, EBAG9, EBNA1BP2, ECE1, EDEM1, EEF1D, EEF1E1, EFCAB7, EFHD1, EFNB3, EGR1, EGR3, EHBP1, EHD2, EHMT1, EIF2B1, EIF2B3, EIF2B4, EIF3B, EIF4A2, EIF4EBP1, ELOVL1, EMC1, EMP3, EMX2, ENAH, ENOPH1, ENPP5, ENTPD3, EPB41L3, EPHA5, EPS15, ERBB3, ERBIN, ERF, ERI2, ERLEC1, EVA1B, EXOC1, EXOC8, EXTL1, EYA2, EZR, FAM107A, FAM107B, FAM131A, FAM174A, FAM234B, FAM3C, FAM53B, FANCE, FARSA, FARSB, FBL, FBXL2, FBXL7, FBXO2, FBXO9, FBXW4, FCGRT, FCHSD2, FERRY3, FGF12, FGF13, FGFR2, FHIP1B, FIBP, FIGNL1, FKBP2, FKBP3, FKTN, FLII, FOXJ1, FOXJ3, FOXN3, FRMD4B, FURIN, FXYD1, FYCO1, FYN, FZD8, FZD9, G3BP2, GAB2, GABARAPL1, GABPB1, GABRA1, GABRA4, GABRB2, GABRD, GABRG2, GAD1, GAD2, GAS2L1, GAS7, GBF1, GDF11, GEMIN5, GFAP, GFM1, GFRA2, GGA1, GGCT, GGH, GHITM, GIGYF2, GIMAP5, GIT1, GJA1, GJC1, GJC2, GLCE, GLOD4, GLT8D2, GLTP, GMPR2, GNA12, GNB5, GNG12, GNG3, GNG7, GNL3, GOLGA8B, GOLT1B, GOPC, GOSR2, GOT1, GPCPD1, GPER1, GPLD1, GPM6A, GPR22, GPRASP1, GPRC5B, GPS2, GPSM1, GPX3, GRIA2, GRIA3, GRIA4, GRIK1, GRIK2, GSAP, GSDME, GSK3B, GSKIP, GSN, GSR, GSS, GSTA4, GTF2H3, GTF3C1, GTF3C5, GUCY1B1, GULP1, GYPC, HABP4, HACE1, HACL1, HAP1, HARBI1, HBP1, HDAC1, HDGF, HECTD2, HECW1, HERC1, HIF3A, HIGD1A, HIP1, HIP1R, HIPK2, HIVEP2, HLTF, HMBOX1, HMG20B, HMGCR, HMGCS1, HMGN2, HNRNPH2, HNRNPUL1, HOMER3, HOOK2, HPCAL4, HPRT1, HS1BP3, HSD17B14, HSP90AB1, HSPB2, HTR5A, HYI, HYOU1, IARS1, ICA1, ICAM5, ID4, IFT140, IFT38, IGSF3, IKBKB, ILK, IMMT, IMPDH1, INHBB, INPP4A, INPP5D, INPP5F, INPPL1, INSR, IP6K2, IPO5, IQGAP1, ISCA1, ISCU, ISYNA1, ITFG1, ITGA10, ITGA5, ITGB5, ITPK1, ITPKB, ITPR1, ITPRIP, ITSN1, JAZF1, JUND, JUP, KALRN, KANK2, KAT6A, KCNAB1, KCNF1, KCNIP4, KCNJ10, KCNJ16, KCNMA1, KCNN3, KCNQ3, KCTD13, KEAP1, KHDRBS1, KIAA0319, KIAA0753, KIAA0930, KIAA1217, KIF13B, KIF1C, KIF5B, KIFBP, KLF9, KLHL35, KLHL42, KLHL9, KMT2C, KRAS, KRCC1, KTN1, L3MBTL1, LAMA5, LAMB2, LARS1, LCAT, LDB2, LDLRAP1, LETMD1, LGALS8, LHPP, LIG4, LLGL2, LMBR1, LOXL1, LPAR1, LPIN1, LPP, LRATD2, LRCH4, LRP11, LRP4, LRP5, LRPPRC, LRRC1, LRRC32, LRRC57, LRRC8B, LSS, LTBP3, LTN1, LYPD1, LYRM1, LZTFL1, LZTS2, MACF1, MAD2L1, MAF1, MAFF, MAGEH1, MAK16, MAL2, MAN2B1, MAP2K3, MAP2K7, MAP3K11, MAP4K4, MAPK10, MAPK8, MAPK8IP1, MAPK9, MAPKAPK2, MARK1, MARK2, MASTL, MAX, MBD3, MBTPS2, MCM2, MCM7, MDH1, MDH2, MEAF6, MED10, MED11, MED12, MED14, MED29, MEPCE, MEST, METAP1, MEX3D, MGAT1, MICALL1, MID1IP1, MIER2, MIGA1, MITF, MKRN1, MOAP1, MOB3A, MOCS1, MORF4L2, MORN1, MPC2, MPST, MRPL15, MRPL3, MRPS22, MRPS23, MRPS27, MRPS30, MRPS35, MRPS9, MRS2, MRTFB, MSH2, MSI1, MSRB2, MSRB3, MSTO1, MSX1, MT1E, MT1F, MT2A, MTCL1, MTCL2, MTMR4, MTMR6, MTMR7, MTPAP, MTPN, MTR, MTSS2, MUC1, MVB12A, MVB12B, MXD4, MXI1, MYH10, MYO10, MYO18A, MYO5C, MYO9B, MYSM1, MZT1, N4BP1, NAGLU, NAP1L3, NAP1L5, NAPG, NARS1, NAV3, NBEA, NBEAL2, NCALD, NDE1, NDFIP1, NDFIP2, NDUFA10, NDUFA5, NDUFB5, NDUFS1, NECAP1, NECAP2, NEK7, NELFA, NELFCD, NELL1, NEUROD6, NF2, NFATC3, NFATC4, NFIA, NFIB, NFIC, NFKBIA, NFKBIB, NHP2, NIBAN2, NINJ1, NIPBL, NIPSNAP1, NIT1, NKX2-2, NLK, NME4, NMNAT2, NNT, NOA1, NOLC1, NOTCH4, NPFF, NPPA, NPRL3, NPTN, NR2E1, NRCAM, NREP, NRG1, NRIP1, NRIP3, NRSN2, NRXN3, NSF, NSG1, NSMF, NT5DC2, NTN4, NTNG1, NUDT21, NUP50, NUPR1, NXN, NXPH1, NYNRIN, OAT, OGA, OGFOD1, OLA1, OLFM1, OPA1, OPCML, OPN3, ORC3, ORC4, ORC5, OSBPL10, OSBPL2, OTUD3, OXCT1, OXR1, PA2G4, PACSIN1, PACSIN3, PAFAH1B1, PAFAH1B3, PAK1, PAK2, PAK4, PALM, PAM, PAQR3, PARD3, PARG, PARM1, PARP2, PAX6, PBXIP1, PCCB, PCDH8, PCIF1, PCMT1, PCOLCE, PCP4, PCSK1, PCSK2, PCYOX1L, PDCD6, PDF, PDGFRB, PDHX, PDP1, PENK, PEX1, PEX7, PFDN4, PFN2, PGAM1, PGF, PGPEP1, PGRMC1, PHF19, PHF2, PHF21A, PHF7, PHGDH, PHLDA2, PHLPP1, PIAS2, PIAS4, PIEZO2, PIK3R1, PIN1, PJA2, PKN1, PLAA, PLAGL1, PLCB3, PLCL2, PLEKHB2, PLEKHM1, PLEKHM2, PLEKHO1, PLIN3, PLK2, PLPP1, PLPP2, PLPP6, PLPPR4, PLRG1, PLTP, PLXNB1, PLXNB2, PLXNB3, PLXNC1, PMS1, PNMA1, PNMA2, PNMA3, PNPO, POGK, POLA1, POLD1, POLDIP3, POLR1E, POLR2F, POLR2H, POLR2K, POLR3B, POLR3C, POLR3K, POP4, POU3F2, POU3F3, PPARA, PPDPF, PPFIA2, PPFIBP2, PPIH, PPIP5K2, PPM1G, PPP1R13L, PPP1R14B, PPP1R16A, PPP1R1A, PPP1R2, PPP1R7, PPP2CA, PPP2R2B, PPP2R2C, PPP3CB, PPP3R1, PPP4R1, PPP4R2, PPT1, PPWD1, PRELP, PREP, PRICKLE1, PRKACB, PRKAR1A, PRKCE, PRKCG, PRKDC, PRKG1, PRKX, PRMT8, PRPF38B, PRPF4, PRPS1, PRPS2, PRR13, PRRT2, PRX, PSD4, PSMB2, PTBP1, PTBP3, PTCD3, PTH2R, PTMA, PTMS, PTP4A1, PTP4A2, PTPN21, PTPN3, PTPRN2, PTPRO, PXDC1, PXN, PYROXD1, QDPR, R3HDM1, RAB13, RAB18, RAB29, RAB2A, RAB3A, RAB3IL1, RAB6A, RAD51C, RAF1, RAMAC, RAMP1, RANBP1, RAP1GDS1, RAPGEF3, RARS1, RASA1, RASAL2, RASGRF1, RASSF2, RBFOX1, RBFOX2, RBM3, RBM38, RBM6, RBP4, RBPJ, RCAN2, REEP1, REEP4, REEP5, RELA, RELCH, RER1, RERE, RESF1, REXO4, RFK, RFX1, RGS4, RGS7, RHBDF1, RHOC, RHOD, RHOG, RHOQ, RHOU, RIMBP2, RIMS1, RIMS3, RINT1, RLIM, RMP64, RNF11, RNF130, RNF135, RNFT1, RNFT2, RNGTT, RNPEPL1, ROM1, RPA3, RPL15, RPL37, RPLP1, RPS6KC1, RRAGB, RRM1, RSL24D1, RTCA, RTN1, RUSF1, RXRA, RXRG, RYR2, S100A4, S100A6, SALL2, SAMD1, SAMD4A, SARS1, SASH1, SATB2, SCAMP2, SCCPDH, SCG2, SCG5, SCN2B, SCOC, SCRIB, SDHB, SEC23A, SELENON, SERF2, SERTAD1, SERTAD3, SETD1A, SETD2, SEZ6L2, SFSWAP, SFTPC, SGF29, SGK1, SGPL1, SH3BGRL3, SH3BP4, SHANK2, SHISAL1, SIPA1, SIRT2, SKIC8, SKP1, SLC12A7, SLC20A1, SLC25A11, SLC25A3, SLC25A32, SLC25A36, SLC25A39, SLC25A40, SLC25A46, SLC30A3, SLC30A9, SLC38A2, SLC39A10, SLC39A11, SLC43A3, SLC44A1, SLC44A5, SLC4A1AP, SLC4A2, SLC52A3, SLC5A3, SLC6A12, SLC6A9, SLC7A6, SLCO3A1, SLCO4A1, SLITRK5, SLX4, SMARCA2, SMARCC1, SMARCD3, SMC1A, SMG5, SMG6, SMOX, SMS, SMTN, SNAP25, SNRNP35, SNRPA1, SNRPN, SNTA1, SNX10, SORBS3, SORCS3, SOX10, SOX12, SOX13, SOX2, SP1, SPCS1, SPCS3, SPECC1L, SPEF1, SPG21, SPNS1, SPON2, SPOUT1, SPRYD3, SRCAP, SRD5A1, SRP54, SRRM2, SRRT, SSNA1, ST6GALNAC5, STAG1, STAG2, STAMBPL1, STARD10, STAU2, STK38, STMN1, STS, STX10, STX4, STXBP1, STXBP5L, SUB1, SUCLA2, SUGP2, SUPT6H, SUPT7L, SUSD1, SUSD4, SWAP70, SYDE1, SYNC, SYNGR2, SYNJ1, SYNM, SYP, SYT13, SYT5, SYTL4, SZRD1, TAB3, TAC1, TADA3, TAF4, TAF9, TAF9B, TARBP1, TASP1, TATDN1, TAX1BP3, TBC1D1, TBC1D17, TBC1D2B, TBC1D9, TBL1X, TBX3, TBX6, TCERG1, TCF3, TCF7L1, TCTN3, TDP1, TDRKH, TEAD2, TECR, TEX261, TFCP2, TFDP2, TFEB, TGFB1, TGFB1I1, TGFB2, TGFB3, TGIF1, THOC6, THOC7, TIMELESS, TIMM10B, TIMM8A, TIPRL, TJAP1, TLN1, TLN2, TM2D1, TM2D2, TM2D3, TMC6, TMCC2, TMED1, TMEM120A, TMEM14A, TMEM14B, TMEM161B, TMEM184B, TMEM209, TMEM59L, TMPRSS5, TMSB4X, TNIP1, TNIP2, TNS2, TNS3, TOB2, TOMM20, TOMM40, TOMM70, TOX, TPD52, TPD52L1, TPRG1L, TRABD, TRAF5, TRAP1, TRAPPC11, TRAPPC13, TRAPPC6B, TRAPPC9, TRIM23, TRIM37, TRIM45, TRIM66, TRIM8, TRIP10, TRMT11, TRPC1, TSEN15, TSFM, TSNAX, TSPAN14, TSPAN7, TSPO, TSPYL1, TSPYL4, TSPYL5, TTC19, TTC31, TUBA1B, TUBB2A, TUBB3, TUBG1, TUSC3, TXNDC15, TXNDC9, TYK2, U2AF1, UBA5, UBE2D1, UBE2E3, UBE2L3, UBE2N, UBE2R2, UBE2T, UBE2V1, UBE2V2, UBE2W, UBLCP1, UBQLN1, UBQLN2, UBR3, UBTD2, UBXN7, UCHL5, UCK1, UGP2, UIMC1, UMAD1, UNG, UQCRC2, USF2, USO1, USP11, USP14, USP25, UTP18, UXT, VASH1, VASP, VAT1, VCAN, VDAC1, VDAC2, VEGFB, VEZF1, VGF, VMA22, VPS25, VPS35, VSNL1, VTA1, VWA7, WAPL, WASF1, WBP1L, WBP2, WDR12, WDR3, WDR36, WDR41, WDR47, WDR6, WDR75, WFS1, WIZ, WNT10B, WSCD1, WWC1, WWC3, WWOX, WWTR1, XKR8, XPO4, XPO7, XRCC5, YARS1, YEATS4, YES1, YKT6, YME1L1, YWHAZ, YY1, ZBED1, ZBED3, ZBTB20, ZBTB40, ZBTB44, ZBTB47, ZBTB7B, ZCCHC24, ZDHHC17, ZEB2, ZFAND1, ZFX, ZHX2, ZHX3, ZIC2, ZMYM6, ZMYND8, ZNF138, ZNF184, ZNF226, ZNF24, ZNF25, ZNF32, ZNF358, ZNF395, ZNF467, ZNF511, ZNF512, ZNF529, ZNF571, ZNF580, ZNF592, ZNF609, ZNF644, ZNF652, ZNF711, ZNF75D, ZNF768, ZNF787, ZSCAN18, ZSWIM8, ZWILCH
